Paper: PMC11874586
Gene lists read by software from the paper's tables and supplementary files (Rummagene). Names were converted to human gene symbols, whatever the organism studied; row order is not kept.

Column: sj-pdf-1-chc-10.1177_13674935231184919.pdf-2-Unnamed_0
Genes (5): FAU, HTR1E, RPS27, RPS28, RPS29

Column: sj-pdf-1-chc-10.1177_13674935231184919.pdf-3-S26
Genes (6): RPS19, RPS20, RPS21, RPS23, RPS24, RPS25
